Gene lists read by software from the paper's tables and supplementary files (Rummagene). Names were converted to human gene symbols, whatever the organism studied; row order is not kept.

Genes (12): CCL2, CCL5, IL10, IL13, IL17A, IL18, IL2, IL4, IL5, IL6, IL7, VEGFA
Column: cells-10-00748.nxml--M_SD
Caption: In **Table 1**  Perfusate, plasma and tissue cytokines, chemokines and mediators of wound healing and tissue repair in the study groupsTNF-αVEGFMCP-1GM-CSFRANTESMIP3-αMIP1-αIFN-γM-CSFG-CSFGRO/KCIL1-αIL1-βIL-2IL-4IL-5IL-6IL-7IL-10IL-12 (p70)IL-13IL-17AIL-18

Paper: PMC8067331
